Gene lists read by software from the paper's tables and supplementary files (Rummagene). Names were converted to human gene symbols, whatever the organism studied; row order is not kept.

Genes (7): DUOX2 NOX3 NOX4 CYBB NOX5 DUOX1 NOX1
Column: JCMM-27-471.nxml--Enzyme
Caption: The NOX enzyme family constitutes seven members: NOX**1**  Tissue distribution and regulation of NOX/DUOX isoformsNOX1NOX2NOX3NOX4NOX5DUOX1DUOX2

Paper: PMC9930438
